Paper: PMC11062913
Gene lists read by software from the paper's tables and supplementary files (Rummagene). Names were converted to human gene symbols, whatever the organism studied; row order is not kept.

Column: 41586_2024_7269_MOESM3_ESM.xlsx-Simple-Unnamed_1; 41586_2024_7269_MOESM3_ESM.xlsx-Simple-Unnamed_2
Genes (31): INTS3 POLR2J INTS2 POLR2I INTS4 INTS7 INTS15 NELFA NELFB PPP2R1A INTS1 H2BC21 INTS9 POLR2D POLR2C POLR2E INTS8 SUPT4H1 POLR2B INTS6 NELFE POLR2G POLR2L INTS10 INTS12 SUPT5H POLR2A POLR2F INTS14 POLR2H INTS13

Column: 41586_2024_7269_MOESM4_ESM.xlsx-Simple-Unnamed_1; 41586_2024_7269_MOESM4_ESM.xlsx-Simple-Unnamed_2
Genes (25): POLR2E POLR2G NELFA NELFB NELFE INTS13 INTS9 INTS3 INTS14 INTS10 POLR2L INTS4 POLR2H POLR2J INTS12 INTS2 POLR2D SUPT5H POLR2F POLR2B SUPT4H1 POLR2C INTS8 POLR2A POLR2I
